Paper: PMC13731420
Gene lists read by software from the paper's tables and supplementary files (Rummagene). Names were converted to human gene symbols, whatever the organism studied; row order is not kept.

Column: mmc1.docx-0-Name
Genes (10): ABCB1, CCT4, EHD4, EIF4E, HSPA4, ITGAV, ITGB1, SDC4, SHMT1, TXNDC5
